Paper: PMC11445892
Source: Rummagene, which extracts columns of genes from supplementary tables. Genes are given as human symbols even where the study used another organism, and not in the table's order.

Column: KONI_A_2406052_SM3063.docx-0-Antigen
Genes (19): ADGRG1 CD19 CD274 CD38 CD4 CD68 CD69 CD8A CDH1 CLEC2B CTLA4 HAVCR2 IL7R ITGAE KLRF1 KLRG1 LAMP1 PECAM1 PTPRC
